Paper: PMC9313526 (part 4 of 7)
Gene lists read by software from the paper's tables and supplementary files (Rummagene). Names were converted to human gene symbols, whatever the organism studied; row order is not kept.

Column: elife-68035-supp1.xlsx-vs_3iL_H1_hESC-gene_symbol
Genes (1622): PRR15L IFI44 TPSAB1 TRIM29 SSBP4 LTB RARG NR2F2 SOX21 HLA-DRB3 MAP2 IL17RE TMEM130 S100A3 HS3ST2 ZDHHC1 TIMP1 JAM2 FEZ1 MMP7 CFAP91 HLA-DQB1 CBARP B3GNT3 ALOXE3 STMN3 CD27 NRTN SFRP4 DIRAS1 MATK ORM1 CYP26B1 LAMC2 NKX6-1 GPR68 TRIM15 PRKCB CLEC19A CADM4 ABHD14A SERPINE1 JUP CACNB3 SHANK1 FOXD1 LIX1 NLRP1 NECTIN4 SPAAR NR5A1 CYP24A1 STAP2 CBX7 AP1M2 WNT7B SGCA DMRTC1B RGS10 TRARG1 CPE GNG8 SCUBE3 SEBOX KLHL13 MAT1A ITGA3 BIK UPP2 NPTX1 MAFB FSD1 SPRR3 BTBD2 ACKR1 COMP PAX2 SIX6 OR2L13 SACK1A ALAS2 PSMB9 HCN4 TPBG B3GALT4 GREB1L HSD11B1L SOX1 SPHK1 NPAS1 BNIPL ID2 MFAP2 MS4A6E GZMA CHRNB2 FITM1 HLA-DQA2 COL5A3 NRP2 BPIFB3 IL36RN FNDC1 SLC5A4 B3GNT9 GAS6 TIFAB NFATC1 KCNA1 CYP2A13 RLBP1 OR10AC1 ENDOU CCL11 CNIH2 OR4D10 ODAD3 FSTL1 RASL10B ZNF467 IDUA SYP CIMAP1B GJB5 MMP24 ARRDC5 HRH1 CA10 PIERCE1 INSC UPK1B RASGRF1 FZD2 CFAP61 CACNA2D4 DKK3 SPATA31A5 CSF2RB RAB25 ADCYAP1 C1QTNF4 TH NKAIN4 SLCO1B3 NOXO1 FAM181A CTAGE8 SYNDIG1 ACR IGFBP1 DEFB103B RPE65 DUSP2 CD8A SLC7A10 H2AC4 RHBDL3 PARD6A CSF1R KCNIP3 KLRC4 SFTPA2 TTBK1 KRT23 ELFN2 GALK1 KLK6 PRX CMC4 CLDN3 LY6L OR2G6 H3-7 CADM3 NKAIN3 SLITRK3 GGTLC2 BCAN SLC37A2 UBE2S LTBP2 HEYL RPL9 S100A14 HDC ACRBP IL13RA2 FNDC7 KRT19 SAXO5 GPER1 GPR152 GABRA1 ZNF580 PNMT SECTM1 LY6G6C TGM2 C10orf105 HEPH OR8S1 PYGM VDR BCL7C SOX10 TMEM238 NPIPA2 ANXA8 HTR1F BARHL1 GPR153 EGLN3 WNT8B MAMLD1 RRAD ACKR2 TMEM106C GRM4 TRPC4 TXNRD2 SOD3 SLC38A3 NCAM2 IGFBP6 TACSTD2 SSTR3 SEMA6B BCAS4 ELF3 SLAMF8 C1QA PINLYP GSX1 CGB8 PRRX2 TCEAL6 CXorf58 HES5 RAMP2 FLT4 RWDD2B CLIP3 MUC1 TMEM132E SERP2 HMCN2 GLI3 CT45A10 MESP2 BMERB1 FAM25G HOXA3 MADCAM1 OR2D3 ADRA2A CAVIN1 H2BC14 GJC3 RDH8 CNN2 C5orf46 PLAUR SARM1 ZIC4 P2RX2 DCSTAMP LONRF2 GJA10 LIMS2 CADPS2 ZSCAN5C DACH1 LMO1 ZNF469 EPGN KLHDC8A DOC2B ERBB2 CERCAM RAB7B SPRED3 ID3 DOK5 CXorf49B TYMP ALDOA SERINC2 CABCOCO1 TAPBP CYP26A1 TJP3 HTRA3 PLA2G7 MYF6 NOD2 HCRT WNT7A FOXL1 SAGE1 PAPLN HPCAL4 PTTG2 ABCC3 OXGR1 PPP1R13L C1QC NUP210L EVA1A KISS1 MOV10 DLX2 CYP7B1 LTBP3 TTYH2 ABCA3 PLA2G2F XG GLIPR2 TAS2R3 ETV2 KCNF1 HAAO C17orf78 TNFRSF14 MAPK4 IER3 CCL4 CAMK2N1 NXPH3 CRYBG2 RFTN1 COL7A1 COL17A1 NETO1 MDK SLC30A8 LUZP2 ABHD8 KLHDC3 SPACA5B DIPK1C SIX3 AGR2 SEZ6L CLDN8 DENND6B GPX4 LYPD2 FAM171A2 C3AR1 TMEM191B TNNT1 ZCCHC12 CIB3 NNAT ARHGAP30 NFATC4 ANKRD30A KLK10 CFD BTN3A1 CRYM GIMAP4 MICAL2 PSMB8 DPYSL5 PCBP3 TPSG1 P4HTM KISS1R NPR3 KRT33B SERPINA9 PYDC1 LGR6 DLX1 DTX1 SERPINB3 RBPJL ANGPTL4 SLC16A11 GPR162 ACTL6B PTPRO KRT34 GPR139 PHPT1 LINGO3 DPEP1 NOX3 PLP2 ITGB6 JCHAIN GABRD DENND2D DKKL1 NAA38 HHEX TSPAN11 TMEM151A ROPN1 LHX2 KRT3 ITGBL1 CSTL1 WIF1 POC1A PRAF2 CHRNB3 TOR4A UNC13D NIPSNAP1 SLC30A2 ERAP2 BLNK ZMYND12 CT45A5 TCF7L1 TCN1 TSGA13 CRABP2 PRSS57 TLE2 ADGRB2 SYT3 C11orf87 PSG5 GIPC3 DCHS2 TRIM54 CLU METRNL SLITRK5 BOC POU3F3 RNF208 LMO3 AANAT ADA HSPA2 RTBDN LARGE2 LYPD3 SALL2 RLN3 WFDC6 LRRC15 C16orf90 C1orf87 TMEM26 CSAG1 KRT7 FKBP10 SORBS2 MAP6 TNNT3 EPN3 ARL4C ZNF219 ERCC1 CRYAA LMOD1 MB LGALS3BP GDPD2 PLEKHB1 TSPAN1 MMD2 TMEM163 PALM CAMK1D FCRLA ANKRD37 S100B NEU2 CLDN2 CHI3L2 PSORS1C1 ARHGDIB HESX1 TULP1 GNA15 ZNF358 CPLX2 LRMDA TUBA4B IRX3 ASCL4 ANKRD2 DNASE2B OR5A1 SELENOV ECM1 SCG5 ATP13A2 LRRC38 AQP9 TAP1 LKAAEAR1 HCN1 BTNL2 MPPED1 CYS1 CDH22 HLA-DOA CXCL9 ETHE1 TEX13A EGR4 TEKT1 NOVA2 GBP1 REEP2 CAPN2 MMP23B UCN2 CFAP96 KRABD1 NDUFC2-KCTD14 CA11 GRIK5 BAALC PRICKLE4 COL11A2 NPIPB7 SCD5 MYF5 KCNC3 ENTHD1 COMT RNF224 ACSM5 SYCE1L CNRIP1 CNTN2 ACSS1 JUNB NCF4 OSM CBLN4 SHD PPM1J POU3F2 CORO7-PAM16 SEZ6 C9 ACP4 RIIAD1 ACSM1 CCL25 CAMK2N2 AIPL1 KRT31 NELL2 ENTREP2 ZNF503 COL5A1 FAM131C VSTM2L CLEC18B IGLL5 KIF19 CADM2 H1-1 C6orf15 TIMP3 ELN MRGPRX2 RAB32 TSGA10IP SPATA22 C22orf15 CRYGA ANKRD35 VGLL1 WSCD2 STARD10 AMZ1 KLHDC7B VGLL3 RHCG MSLN XAGE5 COX6B2 F13A1 H1-10 NAT16 CSRP1 MUC22 KRT83 KRT40 ZG16B TMSB15A F2RL2 HMX2 HTR1A DBX2 SDC2 SMIM21 ROBO4 WNT3A ATP6V1B1 KRT24 DMBX1 ARNT2 KRT16 ECRG4 HTR7 PPP1R1B IRAK1 PPDPF IL3RA SLC22A12 S100A2 FGF11 JPH4 RRAGD TLR1 ARSI CPXM2 SIX5 LOC102723475 ASIC1 CTXN1 SLC4A10 CCDC70 MUC16 RAX2 NPW GJE1 SAMD14 MPDU1 MED12 ANGPTL1 BATF PIEZO1 CCDC54 ARSA LAG3 DBP KLHL22 PRDX2 ASMTL PPP1R14D C1QTNF1 TMEM145 CD69 VSTM1 EFCC1 KRT84 DEFB103A PRR5L SFRP1 PCYOX1L GPC3 CRB2 PROKR2 APOBR SLC38A8 KCNK15 CDH23 NEBL TMEM143 PRRT1 TNXB SERPINB7 SSC4D TAGLN FXYD6 KCNQ2 SOX3 FAM131B APOM F12 TSPY2 CXCL16 CDC42EP5 DHDH IGFN1 TRIM40 S100A4 RBBP8NL VGF SMOC2 SSTR4 NT5E IFI35 GFRA1 SH3BGRL3 HEBP1 RASGEF1C GRPR C1orf54 ST6GALNAC6 FSTL3 TNFRSF6B CNFN SLC27A6 C4B_2 TNFRSF18 TGFBR3L RSPO1 FAM236A GUCA1A CCR9 NRXN2 SCN4B ID4 PLEKHN1 CEND1 GDAP1L1 COXFA4L3 HCAR3 PLA2G4F CLDN9 NPFF FOXN4 HBZ REG4 CA3 CFAP77 APLN WNT1 RTL1 SLC38A5 FNDC10 C1QL2 NGFR ZG16 FBXL16 VWF ADGRF5 IL32 CXCL6 TFAP2A TSPO MYADML2 CACNG7 TPSD1 MSI1 LCN2 TMEM221 TYRO3 GBP3 SFTA2 CNTFR MYBPC2 KCNC1 GTF2H2C SCGN CLRN1 GRIN3B CFAP126 HLA-DRB5 MAMDC2 CGB2 MXD4 GALNT9 AIFM3 ULBP2 CHRNA7 LRATD1 FAM181B H2AC12 ZNRF4 COL1A1 SLC22A17 CCDC74A MXRA7 CLIC3 ITGB4 ANXA9 NYNRIN STING1 PDLIM4 VTCN1 GBX1 CAPNS2 MRGPRX1 ANO1 ERP27 DRD3 BOK RBFOX3 CASP4 SLC32A1 PDGFB MATN4 ALOX5AP MMP20 TYROBP SYTL2 OTOR PADI3 NAV1 SLC16A6 RGS9BP CPZ TPPP3 CUX2 ADAM11 LIN7A PYROXD2 LRRC4B ST3GAL3 CD8B2 DUSP1 SUSD4 CACNG6 JSRP1 ST6GALNAC4 PGAM2 IFIH1 TRIM4 CPAMD8 KCNK12 CCDC160 ESX1 FEZF1 OTX2 GPR176 ALDH16A1 OR2F1 OPTC GDF1 DDX60 BEAN1 PLA2G4C RNF182 OLFML2A UPK2 GPR22 SH2D1B CALB2 PPP1R14C CLEC10A PSCA HBB HTR6 TMEM151B UTS2 P3H2 NALCN DLX5 AGR3 PRDM12 PAM NGEF DACT3 FOLR1 ITGAM CRB1 PLEKHA4 PITPNM3 CAPS2 CYBA CPA5 ESRRB LRP3 GATD3 PCSK1N CYP26C1 GPBAR1 LYNX1 PDK2 TFEB C2orf78 TRIM55 KLHL38 MAP3K7CL GNG13 CCDC177 PKNOX2 SLC30A3 C1QTNF5 GAMT LFNG FBLN7 DNER TAFA3 TMEM71 TMEM178A TINAG CALY TUBA4A BCAT2 PKP1 C14orf180 C8A PHC2 MISP NCF2 CIROZ DGAT2 GPR132 SYNGR1 FAP OAS3 SELENOW NANOS2 KCTD4 NKX2-3 GIMAP1-GIMAP5 FAM153A NT5C1B-RDH14 MYL9 RND2 KRT12 GIMAP7 HMX3 CYP7A1 PHOX2A PTPRN2 CUZD1 CRYL1 NRIP3 RAET1G SSTR5 RAET1L MARCHF4 CRHR1 OR13H1 MICAL1 GALNT16 HTR1D KCTD11 CUEDC2 GRIFIN TEF GPR87 MYMK DDN GPR142 NCCRP1 IL36R OTOP2 SLC44A2 RHOH PLPPR3 MN1 KRTAP9-1 S100A6 ZPBP ARHGEF19 ADGRG4 RASGRP2 KIAA1755 EPHB6 ADGRL4 BTBD17 SBSN ADSS1 CAMK1G ABCC8 IRS2 OAS1 SORCS3 NAB2 KLK5 LYRM9 MICOS10-NBL1 SLITRK6 RHOD SHISA2 GGN CCL3L3 TMEM158 CCR5 SMIM18 S100A8 NCBP2L SSC5D DNAAF8 MEGF11 MMP1 SORCS2 DBX1 SELENOM SLC24A3 OR2AG1 NAALADL2 TMIGD3 NAALADL1 ARK2C TLE6 PCDHB10 HSPB7 TPPP2 DCTN3 FUT9 TICAM1 IFI27L2 HAPLN4 OXT PARVG MFRP MPZL3 PTHLH TMEM91 TM4SF4 PDCD1LG2 PKN1 WDR54 CDKN2C POU3F4 KCNJ15 TINCR NCAN WNT6 SYCP1 TMEM54 IL24 SLC24A5 IFI6 MMP9 CD8B DRD4 TMEM265 GDF10 CDH20 MAPK8IP1 ADGRG1 KRT78 PODNL1 DGKI AQP5 SPNS3 FBXO41 MELTF SERPINA6 NPBWR2 GREM1 GABRA3 CD74 GJB2 TRPM4 FOXA3 BPIFB6 TUBA1A STON1 NENF YPEL1 AKAP14 TCIM WFIKKN1 SPATS1 PRRT2 SNCB B3GAT1 DMRTC1 CAPN6 PNCK KRTAP2-3 CMTM5 VSIG4 HBA1 TBX2 CPNE7 NOG HBQ1 CIBAR2 CNTNAP1 FGF3 CTRB1 TLCD3B CYP2A6 SOBP SYT10 NR1D1 CA9 CPNE5 CSDC2 S100A9 LRFN2 KRT5 CLDN4 CPLX3 NPTXR CLDN10 SEMA5B YIPF7 RAB40AL CFHR4 IGSF21 HAP1 SPRR2A RIMS4 PAX6 SHFL CCDC102A OTOF DUOXA1 EPHB2 MPP4 PLSCR5 ADORA3 AZGP1 CNN1 IL17C TNNI3 PHYHD1 SDSL SLC15A3 KLRC3 ABLIM3 RRAS METRN SLC6A8 SPTBN4 CSAG3 ODAPH ANKRD34B P3H3 FIBP GALNT5 DLGAP3 FLT3 ISYNA1 PKD2L1 RTN4RL2 TMIGD2 ZNF80 HSPG2 CHGB MFGE8 LAMB3 C1QB RPS9 LIAT1 IL1RN KRT32 SEC14L2 PLCH2 APOLD1 FCER2 MYL2 PIRT HRH3 HOMEZ BCO1 GAL3ST3 EMP1 EHD2 WNT4 LYPD1 SERPINA3 RARRES1 ICAM5 CRIP1 SLAMF9 OR10G2 BSCL2 IGFL1 CATSPER1 AHSP SLC4A9 UBE2L6 VAX1 PDYN KCNN4 PRRT3 TBC1D3C SLC1A6 SPTSSB FOSB BCHE LY6H SLC16A14 ME3 SCT LRRC17 LHX5 PAK5 PYCARD WNK4 DDR1 VSIG8 TCP10L PANX2 DHRS3 GAA IL22RA1 SLC8A2 S1PR4 SFN ALOX15 FHOD3 DLK1 C22orf31 VIP POTEJ RAB27B SCEL VASN SLA GARIN5A ASTL IGFBP2 ODF4 PROM2 MARCHF10 HSD11B1 PKDCC STMN4 FOXC2 GNGT2 RD3L ETV3L KRTAP21-2 PWP2 HRCT1 RESP18 LGALS3 ASMT RAX OLIG2 FOXO6 C1QL1 CST6 CD274 HSD17B14 TPM1 CCDC152 FAM180A CD1C ADRA1B NPHS2 LRCOL1 GFRA4 KRTAP8-1 TMEM169 FLOT2 POU4F1 GPR61 LMX1A ACY1 NLRP14 FHAD1 IMPG1 IVL STOML3 UNC5A MFAP5 RNF175 DPF1 IRX5 DEFB104B ANKFN1 ZP4 EDN3 CR2 SPATA31F1 RABAC1 ASTN1 ZNF717 TNF CXCL8 VIPR2 CIMIP1 NDRG1 GLYAT IQSEC3 EEF1A2 IFNW1 TMEM200C TGFBI PCSK2 FAM43A GATA3 PADI1 CSF2 VEPH1 PGAP3 ATP6V1G2 BMP8A ODAM SYNDIG1L CDKN2A AK5 GASK1A TMEM190 HOMER3 MIF TUBB4A CACFD1 WFDC3 ARRDC3 LGALS9C NPIPB15 FCN3 MAB21L4 SMIM24 RPL36 SLC16A9 ATP5F1D LAYN ARID3C PAOX GRIA4 TMEM150B MAP2K2 UGT1A6 RGS7 GPR78 OLFM2 NFASC OTX1 KRT80 A2M FAM90A14 PIANP CRAT MEOX1 RETN PSD4 COL16A1 RHBDL2 PTGES LRRC24 IL20 ABCA12 ANKK1 FCGR3A P2RX3 SPACA5 PDK4 RAMP1 VWA5B2 DSG3 MRGPRF ERN2 CAPS HS3ST5 TUBA3E UGT1A8 APC2 CTNND2 NXNL1 KRT6A CMTM2 MXRA5 EGR2 SPNS2 WNT10A PCDH1 SCRT2 DPP7 NECAB2 USP11 PLPP7 LINGO1 C6orf141 SQOR THBS4 ACAP1 KRT6B BTC SERPINA5 FXYD6-FXYD2 DUSP8 KCNQ1 ALOX12B CPT1C MYL11 TMEM176A CXorf49 SEC14L5 GALR3 NOS2 FIS1 SMIM1 C1orf53 PLAU SPMIP11 GPRC5C DPEP2NB MMP11 SMIM5 MORN5 KRTAP4-12 FOXJ1 ENAM IQCF3 CD3D CRISP3 FYB1 DPP6 MFNG FNDC5 C9orf50 GAREM2 PPM1E CRISPLD2 CHRNA4 ADIRF ARSG GBP2 GNG4 KCNIP1 CRABP1 GLIS3 HDGF SLC25A47 MUC7 GALNTL5 TP53I13 GNG3 PGBDF SRRM3 NGB CABP7 STXBP5L PCOLCE TCEAL7 TLE5 TGM6 GIMAP5 CYP4A22 STX1B SPRR1B FEZF2 ABI3 SCG2 TRPM8 KLK3 TMEM59L RNF148 SBK3 SMOC1 TRIL KIRREL3 NTSR1 GAPT RARRES2 LIPE ZBED2 SYT9 S100P OSR1 OAS2 IL11 HAPLN3 TMPRSS2 TM4SF1 TGFB2 MYOZ1 MLPH STBD1 ISOC2 CAPSL CCR10 SCUBE1 FNDC4 CDSN OR2A42 EGR1 TGM3 KRT17 PRR36 ANGPT4 RNASEK MUCL1 WFIKKN2 CX3CL1 ANKRD24 CHP2 DOK1 DUSP6 ALDH3B2 PRRG2 KCNJ4 CDH16 METTL24 CDKN2B FN1 PTGIS UPK3B TSSK2 CELF5 CCDC74B DAPP1 PRKD1 MXRA8 KCNMA1 SYT11 KRT13 RAC3 KRT9 OXER1 PTGER1 MYO7B KRT14 LRRC73 MPZL2 UCMA CHADL CXCR5 SPOCK2 ADRA1D TMEM176B ADAP1 RIMBP3 MSRB2 TMEM217 BCORL1 ANKRD16 SNPH A1BG GRM3 PRSS37 NSMCE1 TESC SOX9 AHNAK2 NIPAL4 OR5T2 C1QTNF12 TRIM47 ESPN TBC1D3K FGF6 ATP5F1E SLC22A8 KANK4 SERPINB2 CSPG4 FRZB PLPPR5 EGR3 FBXO32 CACNG8 ZNF385A IRX1 SLC45A1 FZD8 AMPH ADGRG3 KRT75 FAIM2 SPMIP10 DNALI1 TNFSF18 CILP2 PRR7 TTYH1 MGLL TPGS1 APOH P2RX5 RIN1 SYTL1 CTNNA2 NKX2-8 RNF225 PIAS3 CYP4F22 C1orf21 CELF3 ZNF385B LGALS1 MC5R ANKRD13B ZIC1 TINAGL1 LAMA3 JPH2 CCDC184 CDH15 TGFB1 TMEM40 PCDHB7 TMEM132C ANGPTL5 CERS1 PEX11G SERPINA11 ATP1A2 EMP3 SHISA4 APBB1 SEZ6L2 CAVIN3 TFF1 RAI2 ADRA2B CLEC4G PODXL2 CHCHD2 SYNGR4 CTTNBP2 MPND CCL4L2 TGM1 URGCP-MRPS24 EBI3 PTGS2 PGLYRP4 COL9A1 INSL3 PADI2 LY6D PLAT XPNPEP2 NEURL1B BPI NLGN3 TMEM114 PPM1M H1-5 ST8SIA3 GPRC5D KRTAP13-4 AQP12B TTPA TGFB1I1 SERPINB11 HES3 SPOCD1 GJB3 NMBR IGFBP3 C12orf57

Column: elife-68035-supp1.xlsx-vs_5iLFA_H9_hESC-gene_symbol_1
Genes (2388): MYO5A SYNGR4 GALM ALDH2 ALX1 ZNF283 BRCA1 ZSCAN5B RARS1 AIFM2 PCMTD2 CILK1 REV3L UGT1A7 CDX2 TRIM49D1 HOXB4 ACSBG2 SACK1B PCED1B ZNF614 NUP62CL UPP1 H2BC15 FGFR3 SNX3 TRIM49D2 FGF4 SMC1B RPS6KB1 CCDC125 MYH8 TRMT6 P2RY10 LOC102724594 ZNF765 ULK4 SLC25A36 TIMM21 PCDHB8 PANK3 TNFSF8 SGK3 FABP3 HOXD10 RRAD ATG2B CEBPG ZNF221 UTS2R NARS1 TRAK2 DMD GAS7 PRAMEF12 ZNF540 MTSS1 DEFB123 GATA6 RPL10L FTHL17 CSNK1A1L ZNF518A CCDC144A TLL1 TRIML1 ZNF234 PRUNE2 SLC40A1 SNAPC3 SFTPD CEP135 LIPJ ZNF551 POLR1G ESCO2 HMX1 FAM81A ZNF727 PTCRA GIPC2 SLC3A1 CNEP1R1 C22orf42 SLC10A5 SPACA4 ZNF800 HOXA13 CCNQ CCDC47 HLA-DRB1 RHCE HSD17B12 CEP95 IFI16 ZNF200 CAPN3 CHST2 HPDL SDAD1 SH3TC1 YPEL2 POTEB3 LY6G5C ZNF681 HECTD1 DFFA ZNF66 ZNF157 QTMAN USP45 ATG5 PIGZ MKRN1 SUZ12 INSL6 GDF3 GPRC5D TAOK3 TM9SF3 FRMPD1 ZNF585A NIN PROM1 TAF1L KIAA1210 ILRUN NDUFAF1 EFR3B PHKA1 MS4A12 ZNF695 RDH11 SLC25A41 SGCD ZNF222 RPGRIP1 NDUFAF4 PPP1R14A WNT16 ADI1 SLC6A19 TSPAN16 KCNK4 ZSCAN4 FAM133A LHX8 MSTO1 DCDC2 SURF6 SLC22A16 HYPK NOL8 ZNF225 CDH16 BTBD8 TET1 GOPC PCDHB3 TBC1D32 ADAM20 RAB35 KCNH5 MT1A BLOC1S4 FAM50A LIMA1 CDHR1 CFAP251 MPC1L DEPTOR KCNJ8 PABIR3 CHCHD2 FAM91A1 FLG SHOX2 TMEM70 LILRB1 ACP5 MAK16 PROZ NPIPB6 NXF2B CBX8 C5orf22 SREK1 PNPT1 TMEM37 POLQ SLC66A3 MTFR1 RNFT1 KNL1 PIGW TEC SPTY2D1 POLR3B RBMXL2 TAF2 ERCC6L ZNF595 HDGFL1 GOLGA7B CD70 CNOT6L MED23 TRIP11 CCP110 CRLF2 DNMT3L PRELID3B RASGRP4 MPHOSPH9 PPIAL4G ATP12A KANK3 DNAJA4 SLC52A1 NAA15 F2 SOX18 FOLR1 SPTSSA SRMS BRIX1 TRIB3 DNAJC13 ZBTB10 UTP20 LMBRD2 ZNF98 NANOG AFG3L2 SLX1A GPNMB ZNF569 PINK1 GINS3 ZNF728 RBBP9 ATP6AP2 RNF20 RAD17 ZNF570 LCP1 ZNF394 CASP6 SEL1L SEPHS2 DNAJB11 TSKS CCNE1 AK4 SUCLG1 ITK MT1X CATSPERG MAP7D2 KLF8 PUS3 RTP3 ESCO1 APOD RLIM NIFK PTH2 PRAC1 GPCPD1 MRPS25 PIGH H2BC3 EXO5 LRRCC1 SLC25A5 SCN3B DENND1B NEFH CCN5 NBAS TCF24 MAEL SLC16A6 ATG16L1 SLITRK2 ULBP1 PLAC8 EBNA1BP2 FRG2 CEACAM7 TUBA3E KLHL6 HOXC13 NSUN2 LIN7C LHFPL3 ZNF502 PI16 DKC1 MEFV TAB3 SLC5A11 POF1B POLR3K BLTP3A PRLHR HSD17B6 NAA25 TMEM50B TM6SF1 ARL11 ZNF675 ATG9B KDM7A SPIC ANXA2 ATAD3B GPX2 GTPBP10 BIN2 IRX6 BRCA2 UBE2Q2 APOBEC3F INA TTC24 AP4E1 TRPM6 MCM8 CCDC169-SOHLH2 WDR89 TRH GCC2 MOV10L1 FUT6 SMARCA2 H3C12 PRKAR2A SP8 SLC5A1 NEMF SIX2 FASTKD5 AP5M1 MLKL ADGRB3 SLCO4C1 ABCA9 RFPL4A TWIST1 SLC25A16 AKAP3 USP6 AFG1L NME1-NME2 FAM47A OPRM1 EHHADH MED19 BECN1 FCRL1 CNTD1 MECOM MFN1 ZNF257 DNAH10 ZNF528 RENBP ZNF99 CAAP1 ADGRA1 FZD5 CLEC12B DDX3X SMIM2 TRIM64B SLC6A20 TIMD4 RAB6A DOK6 NAPEPLD FOXP2 GTF2H1 SAMHD1 ZNF280A PLEKHB2 DENND4C MIGA1 RNF212B CHCHD4 USP8 NCBP2AS2 TMEM121 TBX1 PIKFYVE SPIRE1 CRELD2 CR1L BDP1 KLF18 MED13 CLIP4 MYH1 CRYGB MFAP3L ANXA4 NSRP1 GPR101 ATG4A NPM2 PIGA THOC2 MANEAL ZNF485 RIF1 ZNF229 GCM1 CLDN20 STRN3 USP28 CRYGC TAX1BP1 UBXN4 CD300LB ZNF208 VTI1B SLC22A25 ZNF586 CD53 BMP2K NUP107 PLA2G4F FOXF2 TEFM PRMT3 DLAT CRIPTO3 FBXO8 CASP12 DENND2C NFIA PRR23B SEPSECS GDPD1 RPSA2 MEIS1 ADCY10 SEC61G ZNF430 WDR3 ZNF793 GFM1 NIPA2 CCDC62 GOLGA4 ATP7A PUM3 DCAF4L1 NBPF9 TMEM229B PIGL PHF20L1 STAM2 CFAP46 LSMEM2 CYBB LTN1 RXYLT1 CDKL4 LPIN2 LARP6 GNL3L BHLHE23 PLXNA2 ZNF729 DMRT3 CEP192 LCOR NBPF15 PDS5A FBLN5 POU3F3 CNOT11 MYCBP2 MYH7B MCTS1 LRIT2 PEG3 YRDC SLC4A7 NPL MOSPD2 C1orf162 CYP1A2 ARF6 ATP2B1 RELL1 IL21R PI4K2B GHITM SAMD5 HDAC8 RNF151 MAGEC2 USP18 BRMS1L ZNF121 PCDHA7 PCDHB5 GRHL1 TMEM144 DPT KLF2 CSTF3 HSPA9 TDRD6 HCN2 DCAF4L2 ZNF583 C5orf63 CHAC1 BARD1 ZBTB33 HOXA5 CPNE8 SLC30A5 GSKIP YY2 LRRC63 SRP72 UGGT1 ATL2 BAZ1A RIMKLB GALNT4 LAMP2 CFAP221 L3MBTL3 MTHFD2 AGL REM2 KLF5 EGLN3 ARX USP26 ZNF680 MRPL1 C5orf34 TIMM10 TMPRSS15 P4HA3 SNRPC ZNF468 RAMAC CD300LG H1-1 NCOA1 CLEC4D PIWIL1 GGT5 MAN1A2 DMXL2 SPAM1 ADAP2 OSTF1 NCOA4 TRIM49B RFPL4AL1 PHKG1 PLBD1 TBX4 CLEC2B GIP MSR1 BCAS2 TXNDC12 CLEC4C TRIM31 OLAH DNAJA2 MT1H B4GALNT2 MMAA SLC31A2 SLC2A9 MAGT1 ASB14 ZAN EZHIP PRDM13 TMX3 SPDYA SCAMP1 TAS1R1 E2F2 CFD POSTN OOEP SNX24 OR3A2 POTEC TMPRSS4 TMOD1 NRBF2 MORC4 PPP1R2C ZIM3 A4GALT CAMP NOSTRIN PIK3R4 SLC25A31 PHLDA2 USP37 EML6 NKAPL MIMS1 MYO1B HOXD9 SLC7A11 TOMM70 ZNF224 DLG3 TENT4B ZC2HC1C BRAP CHUK CATSPERD POU5F1B XAGE1A C1QTNF9 DCAF8L1 FBXO36 ZNF684 PAX5 ADAMTSL5 MTM1 CBFA2T2 S100A14 HLA-DRB5 FOXR1 TMEM154 MILR1 NFKBIA EIF2S1 ZNF705D METTL15 LPIN1 NEUROG1 GSTA2 RPS21 ZNF470 VENTX RALGAPB GRSF1 FGD2 NDUFA9 PXMP4 EBF2 EPPK1 BPNT2 ZNF471 SLF2 SLC30A2 LRRK2 ADH1B AKNAD1 AKR1B10 EIF2B1 VAMP7 BTK ANGPT1 MYT1L CCDC68 ZNF736 ZNF549 IDE AGTR2 ACSL5 ELOVL6 CATSPERZ CNR2 ZNF326 UBASH3B LRP1B ARHGEF15 CCN6 TWF1 SLC19A3 RHOV H4C3 IQCF5 MCTS2 ASXL2 DNAH3 TRIM38 LACTB2 OVOL2 SPINK5 ACAP2 CDRT4 SLC25A43 NCOA7 UTP23 ACTR6 MBD3L2 DCAF8L2 MITF ZNF670 PRDM1 NEUROD1 VSX1 HES2 ZNF845 R3HCC1L ZPBP2 PRAMEF14 ADAMTSL2 RAP1A SOHLH2 TMEM38B SNW1 ZNF705B LAIR1 MMACHC DICER1 RGPD3 MIXL1 PRAC2 PTAR1 RPP40 STAG2 ZNF557 ZNF287 MRPL48 ERBIN ACVRL1 HOXB7 NGDN RBMXL3 TRAPPC8 SYT5 ZNF883 REM1 ATRX MRPS35 FOLR3 RPS6KL1 CFAP74 ZNF709 HPGD HYOU1 ZNF136 NKIRAS1 POTEI GPR4 MLC1 DLC1 C10orf95 GTF2B CD52 FAM199X TCL1A UQCRH TMEM117 ZNF490 DCAF4 ZNF699 NLRP2B RAB42 DDX31 SENP5 APOBR ABO MT1F ZNF780A SAMD9L FBP1 FOXR2 SIAE GXYLT1 ZNF30 LSG1 RNF113A HYAL4 GALNT6 PGM2 IGF1 CERT1 DPPA5 TMPRSS11E NANOGNB CFAP100 PLD1 ZNF552 CCNT1 ABCA8 RBM18 PCDHGA1 PRH1 PLCE1 SLC4A5 NR4A2 H3-7 CPLANE1 GALE CHST15 ULBP2 PPARG RERG CDA NDUFC2 RESP18 TMEM170A DHX29 CASP8 RSL1D1 FBXO45 PDF SPAG6 ATG3 NLRP12 ZNF486 NUBPL HOXB13 TOPAZ1 MTRF1 AGPAT2 KLF11 ANO2 RAB6C ZNF268 METTL14 GABRR1 ITGAX HLA-F COX7B2 SIGLEC11 ZNF823 ZNF682 HINT3 HOXA3 TPCN2 TXN TXK MOGAT3 ADAM32 SCGB2A1 DDX1 PSORS1C2 DCPH1 GDF15 TUBB4A MAGEC1 ARFGEF1 SEC63 LYZ VAV2 ZNF106 MOSPD1 TAF13 GTF2A1 TPRX1 COMMD8 CENPA SULT1A3 NRBP2 CCDC190 LRRC34 THOC5 ZNF506 CFAP97D1 KLK2 PLSCR4 NUDT4 SLC12A3 EFHD1 SYCP2 BRI3BP WARS1 ZNF230 OR1F1 HEPACAM TIGAR SAG PRRG3 LY9 PCDHGA7 FCGBP NLRP2 ELF3 ZNF578 ABHD18 NGEF CCAR1 PTPRB SPATA22 WDR47 SSX4B MYH15 ZNF841 GPR12 ZAP70 MAGEB1 AFAP1L1 ZNF473 GLTPD2 CFLAR LRRC37A RNF6 SLC6A17 XIAP CCNB3 MEIKIN CD80 GFI1 SLC27A4 TASP1 RGPD6 ITGB1BP2 NDUFAF7 CEPT1 CREBL2 SOX30 UTP14A FOXC1 PGCKA1 ZFP42 LPAR5 ZNF232 PAPOLA ITGAM SLC47A1 FTCDNL1 CNDP1 MRS2 IBTK HSBP1L1 BRCC3 CHM TLR4 PRG4 HSPA5 SERPINB9 SNX5 TIMMDC1 UHMK1 CP IPPK CSTA UQCC4 SOAT1 KRIT1 CASQ2 MIS18A IRGC CD3G SMC6 DDX18 PCDHA5 HBA2 ACOT11 HOXC6 SLC9C2 SAPCD2 SLC6A3 MMP12 ARRDC2 MX1 ATP5MGL CEACAM1 NR5A2 DNAJC15 MAGEB16 SPATA18 ZNF568 HMGB3 TRIM61 SHE MMP10 BIVM BHMT NLRP7 FBXO6 KCNG2 BECN2 STKLD1 CSNK2A3 ANKRD30BL C2CD3 PDE8A KLHL18 FAM151A EXPH5 TGFB3 GOLGA6L4 FPGT ZNF735 RBM3 ZNF284 DPPA2 ORAI1 RNASE10 GAGE2A PRDX1 TRIM49 ELOVL3 SSX2 MEIOSIN SIRT7 ITGAL NETO2 PLEKHA3 RAB6D ANKRD28 OSBPL11 OR8G5 ALPK1 BOD1L1 STXBP5 ZNF556 BBS5 PSME4 LANCL3 CNNM1 EIF1AD PSMC4 N4BP2 PKIB NLRP8 NBPF8 TECRL AMDHD1 BHMT2 KTI12 ZNF57 TMEM220 GTF2H3 SLC16A10 MT2A DYNC2H1 MNX1 TPTE2 PHOSPHO1 TRIM58 FER MAP9 GGTA1 TMEM33 MGA SLC38A9 EXOSC9 AXDND1 ALAD QNG1 SLX4IP AIRE ZNF600 EXOC3L1 NUPR1 PCSK5 WASHC4 RNF14 SLC25A47 FSD2 PPP2R3C FAM120C DNASE1L2 GTSF1 IFI30 TGS1 ATP8B1 LRIG3 MAP4K1 CHRNE SYCE1 ZNF737 TBX15 FUCA1 VSIG10 HOXC10 LUZP4 ANKRD45 ZNF791 CKM SYNC GNGT1 TIMM17A LIPH ALOX5 FLG2 NFKB2 ZNF449 NRROS VEGFD TDRD10 GP1BB CCDC93 CSF2RA ZNF560 IDH1 ALKBH8 CCNA1 TNFSF9 EXOC1 PRAME ZNF285 UFL1 PDSS2 VPS13C SLC35G5 C17orf58 NAA11 UAP1L1 PKHD1 ZNF597 ADGRE1 BICD1 ZNF615 ZNF90 ZDBF2 CLSPN MKRN3 DNPH1 RGS10 TMEM161B NNT SMPDL3A SYNE2 GEMIN2 C7orf57 RTL9 TRIM49C DNAJC22 GCGR MAP3K2 HES4 SBDS CFAP97 SLC6A5 NEURL1 EPO TLX1 HOXA4 RBM25 FYRD1 GSTA1 NRN1 RGPD4 MYO1A ZNF420 TMF1 PITX1 ZNF554 CEP85L OLR1 SASS6 AMH EPSTI1 SHCBP1 PCGF6 TBCD FCF1 SPATS1 HSP90B1 NDUFAB1 STEAP4 KIAA1328 LIG4 GATA4 ALPP KIF16B FGF23 NOL7 ADTRP PDE1C CEACAM6 CRYBA2 CIDEC FAM76B NKX3-2 SLC35F6 PRAP1 BRDT LYG2 BUD31 ZNF28 CFAP70 PKD1L1 ENTPD8 CCDC163 HLA-DQA1 HOXD4 CDADC1 TMC5 GK5 PTPRU TRIM43B CD302 FNDC10 SYTL4 HEATR5A ZNF343 VCX3B LRRC26 CCR8 HNF4A RNF212 TMX4 ABCA10 HPD PCDHGA2 RASL10A TTC27 FZD10 ZMPSTE24 TGFBR3 OR6C70 TCP1 TSPAN13 PLG PNISR SH2D4A POMC OVGP1 SLCO1B3 FGF7 ART1 RGPD8 SOCS4 NOL10 PCMT1 KCNK13 GPR45 CEBPZ SSX2B TRAPPC6B HSPH1 SLC5A5 ERVV-2 CLPSL1 NOXRED1 ABCB10 SLPI SCUBE2 DMRT2 FSTL5 KHDC1L UGT2A1 NALF1 TRPM7 STIL JAK2 PRSS12 ERICH5 DDIT4L EN1 ACTBL2 NLRC4 HCAR2 JAG2 LIM2 UBQLN1 NF2 NLRP5 C1QTNF7 SLC39A4 HSH2D ISL1 IFT43 BTAF1 PABPC3 RNF141 SLC68A1 ABHD15 ZNF91 CLIC2 ZNF92 RMND1 GPATCH11 SREBF1 DQX1 RGPD2 KLC3 ZNF844 HSPA12B EFHD2 EIF5 FABP2 QRSL1 KRTAP9-6 LIN54 NCBP2 AICDA AMN CA13 TET2 ZNF501 TDRD9 DBR1 SDHD CCL28 NHS TRIM60 TBXT OR1R1 VRK2 PDE6G DNAJC28 PRR13 KRTAP3-1 PNPO ZNF835 APOBEC3G ZFP57 ITGB2 TRIM7 ANKDD1B SIK1 HEATR5B VAX2 GREM2 HAS1 HOXB6 SERINC5 NUS1 TMEM41B ATP23 F13B IL6 HBM NXF2 FBXO9 PLOD2 CAT LECT2 ADRA2C NBPF11 HOOK3 MCIDAS EBF3 WDHD1 TGM5 MMP3 LRRIQ4 CTSS CTAGE1 EDEM1 MAPK8IP2 AGGF1 PRR27 TMEM247 SCAPER INTS2 POLR3C CCDC166 SHMT1 PRAMEF5 CCL22 UACA CPEB3 H2BC11 KLRG2 NEB LRTM1 SAA2 IPO7 PLPP1 SPZ1 ZNF674 DDIT3 TTF1 SLC30A6 PRDM14 TNFRSF8 STS EIF3CL MLN FUNDC1 RTN4RL1 CSPP1 CHMP4C PPP4R3B HARS2 ZFHX3 ADAM18 PLA2G2D ZIM2 SHPK ABCA13 HOXD13 CCDC170 RBMX KIF21A IPMK SETDB2 ACER2 TOR3A ZCCHC7 SIKE1 UGCG LSM11 NOLC1 EID3 DEFB124 ZNF625 BHLHA9 RLF SYNJ1 FXYD4 HOXD3 XPOT VPS36 ADH7 ZNF45 C9orf85 TOR1B EBLN2 HOXD11 TFCP2L1 ARHGAP42 LDLRAD1 MKX GJA10 SPRYD7 GAGE13 C2 XPO4 PRAMEF19 PAQR3 RANBP2 RABGGTB TMEM45B ALPG TNFSF13B BPIFA2 TINCR HMOX1 HEXB HCAR3 FMO5 AHSA1 ASRGL1 H2AC14 MAGEB2 KCNJ3 TSHZ1 SLAMF6 GRAMD1C MCEMP1 PIGBOS1 ZNF461 ALOX12 EVPLL AGPS ARR3 ZNF69 PM20D1 POTEA IL1RAPL1 NLRP11 MPHOSPH10 PITX2 PPEF1 CD19 PSMD12 MAP3K6 ENDOD1 ZGRF1 B3GNT6 SPTLC2 PLD6 SLC6A6 COL6A6 KLRB1 EIF2S2 POP1 C1GALT1C1L FCGR2B RFC3 HSPA4L ACSS2 CEP295 AARS2 SLC7A6 C11orf52 BIRC6 SCML1 CTAG2 ZNF550 HOXA7 SHOX ARPC1B ZNF114 MRPS12 GABPA PTBP3 HOXB9 ZNF676 DCTN5 IDH3A ZNF780B KNG1 CSTF2 PARN TMED6 TRMT13 LYRM7 DLD CYP4B1 NUP50 MRPS23 IQGAP2 SLC35A3 MCMDC2 OSGEP TMC1 LIAS RAP2B LARP1B SLCO5A1 RPEL1 OAS1 NAPB NKAP SERPINB6 RNF223 CHP1 TKTL1 TAS2R20 ZNF511-PRAP1 PAGE5 SLC28A2 CDX1 ZBTB11 SDF2L1 NLRP9 SYK RPF2 DBT CBX4 APELA FN3K NBPF3 RASD1 ANKRD12 MYBPHL SLC25A12 RCOR1 LTV1 SMC1A ZFP3 TMED5 SPESP1 ANAPC4 PDE12 NCOA3 NANOGP8 REEP1 KGD4 HRK FCGR2C UTP6 KMT2C ZNF624 KCNK2 SMN1 MORC3 ADCK5 ZNF716 ST6GALNAC1 CHRNA10 TTC22 CRPPA CCDC158 ACADL CLPX ADGRE5 PPP1R14D TAS2R14 CLEC9A LRFN5 SGK2 SENP2 CILP KDM1B ZC3HAV1 GPATCH4 SLIRP REST MYH13 SUSD5 ACOX1 SLC66A2 ACSL3 GPAM GPAT3 NMI ELMOD1 DDX43 GCSAML RBM41 TOR1AIP2 ZNF790 NABP1 SLC33A1 ATP6V1C2 MMS22L POLR1F FOXN1 ZDHHC11B PAK1IP1 GPT2 ARFGEF2 WNT7A ACSM2A OSMR ABCB8 PLEKHG1 LDHC DHFR NOP58 TRIM33 TIMM8A SHOC1 WNT9A ZNF701 SOAT2 LYPLA1 DDC SESTD1 HERPUD1 DLX4 ZNF510 NHERF2 KCNA4 SAMD8 ZNF677 ZNF429 IL6R KCNV2 SMIM31 LYAR CNBD2 FDXACB1 FAM76A ACP3 SHCBP1L MGAM ARHGAP18 GBP6 KDM4E GBA3 APOOL LEFTY2 HOXC9 PSMC1 TMOD3 TES DDX53 SCARA5 IQCF1 GCNT1 COG3 PLXND1 ZNF726 MGLL ZNF566 GRPEL2 ZNF432 CTR9 ZNF667 SLC35A5 NSF TBX20 RNF19B CLIP1 TLX2 SLC49A3 ETFDH CA6 ACOT4 KDM4C TMEM150C SCGB1D2 ZNF273 NCEH1 MAFA TBX3 FOXN2 SNX2 NEDD4 SNX6 PLA2G4A HOXD8 PDIK1L MPV17L2 SLC60A2 DNAJC27 GCNA CAVIN2 DOCK9 FCGR2A NBPF12 MGAT4A KIF27 TMEM62 TMEM31 MRPL17 CFAP47 TMC7 S100P GPR75-ASB3 ZNF81 NEK1 PRAMEF15 SDR42E1 NKX2-2 RNF17 CD320 PBK ZNF679 PYURF DENND4A ITPKA EVI2B HOXD12 ALPI AZIN2 ZNF26 RBM8A HOXB2 BPIFB4 PRSS41 ZNF354C HOXC11 TEX13C PYGL SYCP2L BRWD3 RNASEH1 IHO1 GTF2H2C_2 SUMO4 TWIST2 ICA1L LLPH RIN2 FRRS1 RINT1 NRIP3 UBE4A ADAM17 RPL17-C18orf32 FABP7 TAF4B DDTL TBR1 NSMAF UBE2NL MTO1 OXA1L TOMM7 TULP2 CIMIP2A SIAH3 RPIA SYBU OSR2 DDX55 HS3ST6 GSTM5 MCL1 F2RL1 NIT2 RSPH10B2 HOXA11 CELA1 CCL5 HCCS ZNF696 SLC2A5 OAT FRMPD3 OR8G3 FERRY3 DDI2 TMEM52B SLBP USP15 HYCC2 ZNF829 ACVR1C STAP1 TXNRD1 PQBP1 GPD1L OR7A5 RS1 LRPPRC ZNF571 XAGE1B SPMAP2 TMPPE FASTKD1 RADX FCRL3 ZNF404 TUT7 LGI3 ATP5MJ FBXL8 AVP DMRTB1 FOXD4L5 OXT PRR16 WDR97 HIPK3 C19orf33 CD33 SNRK BLZF1 XYLB EFCAB10 PTPDC1 LYST MOB1A ABHD3 ZNF585B LHX3 GRIN3A TBC1D23 CYP2E1 GFPT1 TREML2 MUC5B DDX4 FFAR2 ETV3 OR3A1 NIPSNAP3B ZNF808 CDH5 FRYL POTEJ CASP5 PRKX PAXIP1 TMEM179 WDR72 PRF1 CLCN3 TRIM63 SLC8B1 PCYOX1 OGN NANP NKX2-1 KIF12 SPR SLC9A3 SUN3 MRGPRX3 AQP3 ZMYM1 EEIG2 CCDC73 TOGARAM1 HOXB8 CD300E ZNF611 PSG2 MYH4 ZNF607 RAPGEF6 PLLP FANCM FRK FNIP2 KLK13 HYAL1 HSF5 APOBEC3D STXBP5L NMUR1 WDFY4 KIF9 SPMIP11 ZNF354A PRAMEF8 RESF1 CIMAP1D LHX9 FGL1 CEACAM20 NIP7 ZNF419 SLC25A44 SMCHD1 PKN2 LDLRAP1 PYGB KLHL28 BTLA HRNR ZNF217 UBAP2 MYO1G CX3CR1 CD2AP ZNF443 NDUFA12 NSUN4 ZNF487 LARP4 CNTF ARK2N KLF9 PITPNM2 COA7 MID2 TRPM4 RARB CCDC126 LVRN TRAPPC4 TP53TG3D NLRP10 HAVCR1 SLC9A1 NRDC TMC8 ASPA CLEC1A XKR9 PEX6 EDEM3 FAM217A PPTC7 ZNG1E PDCL2 KAZN UTF1 SLC37A3 CDK7 APOC1 ANKRD42 TRIML2 EVX2 ITSN2 RNF125 CHRNB3 CCNL1 IRX3 CIAO2B SLC38A11 LIN28B WBP2NL EOLA1 GKAP1 MTUS1 HCFC2 CD9 NKG7 CTSL RC3H2 PARP2 POM121L2 SNX4 LYSMD3 CRIP1 EXOC5 METTL21A CCDC137 MCM10 ZNF112 CCDC187 BARHL2 RASA1 MEI1 CEBPB MT1E SLC15A1 CANX ZFP30 MICB RBL1 WNT3 RIOK3 SLC23A2 SPDYE5 IL9R SEH1L TFAP2E SPPL2A GON7 FNIP1 TFDP3 HOXB3 TUBA3D VCPIP1 ZNF138 KLF3 LCA5L RP2 SYNPO2 HTR2A FYTTD1 ZNF14 USP13 KHDC3L RBM44 JDP2 TRIM75 RAPGEF4 ZBTB6 ZFYVE16 ADGRD1 UTP15 ZFP28 TEX19 SLA2 ZNF439 ZNF665 DNAJB4 OR2C3 TPD52 PDCL ABCC2 COMMD3-BMI1 TEX11 ATP6V1B1 ZFYVE9 ALKBH1 GSTA3 GPD2 CARD16 ORC6 SLC6A13 FBXO48 KLF4 PVR MAGEB6 ZNF527 ZNF525 CYP2F1 PIK3R5 SUSD2 TRPV3 RAD51 TUBE1 SLC7A4 MFSD8 MYSM1 ZNF534 TNIP2 HUS1 IFT172 CT83 RIOX2 HPSE SSX4 DRGX ZNF75A OR2AG2 PCSK1 OXNAD1 SIAH1 ATP11C TMEM186 ASPN FCRL5 HCAR1 DNAH12 RAG1 ZNF44 RSPRY1 CPA6 SIGLEC14 ANKRD55 LGALS16 CFAP44 TBX18 BARX1 MTHFD1 SMG1 PTPN2 TIGD7 GK BMI1 ANHX CATSPERT HSP90AA1 NODAL UBR2 LHFPL5 ASCC3 DLL4 RAD51C ECHDC2 ZNF596 HORMAD1 SYCP3 MRPL18 CCPG1 TRADD DPPA3 MIIP HSPA1L TAF1 F3 PURA EEA1 UBR1 TMEM192 U2SURP TBC1D12 FANCA ARL8B SETX HSF4 ZNF816 UFM1 ZC3H15 SLC25A30 MYH3 SMIM43 NPIPB9 KCNK9 ZNF605 C15orf40 ZNF235 ZNF480 ZNF227 C11orf16 HCLS1 IL6ST HERC5 TEDC1 MPHOSPH8 SGK1 DMXL1 CHORDC1 MYLK3 STK31 ATP8B2 DOCK11 DSCAML1 MYO9A EBF1 CUL4B PRSS21 H3C3 PPID DMBX1 LRG1 HOXA9 TMEM9B DLL3 MSMB RCBTB1 ARHGEF33 CFAP92 FBXL15 MS4A4E ZNF440 ZNF572 FOLR2 SEC23B DENR PIK3AP1 ACKR4 NBPF20 IRF8 TRIM50 MYLK2 PSMA8 ZNF428 SLC30A7 NUP155 ADAT3 RASL11A MAB21L3 MEIOB ARGFX CCNO MAN1C1 KIF4B SMARCAD1 ZNF563 PBX4 BNIP2 RNF183 SLC12A6 HOXA10 ZNF100 ZNF146 PCDHA6 LILRB2 VPS26A ALDH1L2 FOXG1 LRIT3 NIPAL1 COMMD3 ZNF492 HOXD1 ODF2 H3-5 ZNF587 ZDHHC23 NOBOX MT1G MAGEA1 ZNF77 KLHL35 PLGLB1 CRYBA4 VCX3A MAJIN LRRC25 ZYG11A MERTK DDX49 ZNF37A TCEA1 CR1 NUDT4B PNLDC1 ZSCAN1 CRYGS ANKRD7 ABCC12 WT1 CD7 ANKRD34A KLF17 TMBIM1 SSX3 XRN1 ZNF878 CT55 CTH HOXC8 RGPD1 SLC28A1 SLC25A33 GP5 ERCC4 SMC2 SRPK3 PIN4 SLC7A7 LYG1 MINDY2 GLRB ZNF454 NPEPPS RSPH10B DOK7 SETD3 GCNT3 RNF168 ZFP82 TSLIG1 INHBB TTC9B ARMC1 SELENOI PDCL3 EFR3A FAM151B EIF3K RTL3 MMP13 ZNF610 DNTT ZNF442 TOPBP1 SPINK2 JPT1 HOXC12 FGF18 ANKRD36B TOP1MT ZNF441 MS4A15 ABCA1 C9orf78 MT1M CATIP HENMT1 ABCC9 SBNO1 RPL3L AKAP12 POLK SLC35G3 SHISA8 DDX21 PSMD9 MCF2 ZNF180 HOXA1 CEP44 GAPVD1 RGCC ASH2L ZNF799 GCH1 MFSD1 ZNF493 NOX1 GRAP2 WDR44 AFG2A NLRP4 ZNF280B OXSM SLK MTIF2 BAG5 CPO FIGNL1 INPP5D DLX3 CEP15 ZNF723 CHI3L2 GDA RRH VPS29 TLX3 CHIA TRMT10C ROPN1B CYCS ZNF880 SNAP23 CHL1 PSMD10 CCDC116 RAB15 C15orf61 WASL SPMAP1 LMNTD1 TBK1 PMP22 RAB41 ZNF7 ARFIP1 DACT2 FEZ2 NDUFV1 TRIM56 YIPF4 ZNF875 ZNF879 LRRC69 PCDHB1 TUBB8B UBR3 ZNF350 NEK5 TRIM43 USP16 LRPAP1 VPS35 MAGEA10 SMKR1 PLAC8L1 GOLGA6L10 SMC5 LRRC39 PUS10 MRPL35 ATP5MK ESRRA ZNF626 TPTE REEP6 DNAJC3 MARCHF11 PADI6 TBPL2 PLA2R1
